Paper: PMC12317986 (part 2 of 2)
Source: Rummagene, which extracts columns of genes from supplementary tables. Genes are given as human symbols even where the study used another organism, and not in the table's order.

Column: 42003_2025_8586_MOESM2_ESM.xlsx-Supplementary_Data_4-Unnamed_20
Genes (691): CAMKK2, IL13RA2, MBOAT7, EXT1, GHDC, GAP43, HOXD9, MSX2, TMEM100, COL15A1, SAMD4B, CLIP2, NIBAN2, SPHK1, LDAF1, ELN, MOSPD3, SLFN11, ERGIC1, ZC3HAV1, FOSL1, HHIPL1, ITPRID2, GMNN, XPO6, HEG1, DOCK11, DDAH2, ATP11C, BASP1, SNTB1, RHBDF1, RBPMS, LAMC1, MXRA7, PMAIP1, SHFL, CXCL5, ATP6V1B2, CA12, SLC9A9, ADAMTS2, FEZ1, POGLUT3, FNDC1, PDGFC, OGA, VSIR, TRIM69, PLOD1, PPTC7, TRIM28, LDLRAP1, PARD3, ANPEP, LACTB, DMAC2L, DENND5A, PROCR, EGFR, SQOR, PLAAT3, MFGE8, PDZRN3, TGFB3, TNFSF10, TENT5A, FGF7, NAT10, ATP5PF, SYNPO, STAT6, RIGI, TMEM65, ECPAS, NEXN, PTPN1, COL4A2, MAP1B, TULP3, SGCE, B4GALT5, NINJ2, FZD1, IRF2BPL, ANGPTL7, STIM1, MTF1, PCED1A, KIF3B, ANO6, CXCL1, TMEM158, CERT1, PLCG2, ZIC1, ZNFX1, MYO1B, IL17RA, IL1B, RUVBL2, TNPO2, VPS37C, CD276, GLIS2, VAT1, APOL6, BDKRB2, ADAM12, MICOS10, MAP4K4, FAM219A, TASOR, ERO1A, SLC66A3, FAM180B, TJAP1, BICD2, KIRREL1, C1orf54, ITPRIP, SP110, TFE3, EIF2AK2, STC1, SLC38A5, HPCAL1, NAB2, NOS2, TMEM9, PITPNM1, ENO2, BACE2, MAP1A, NXN, MTSS1, ZNF277, ZDHHC9, SNX12, SMC4, DDB2, GSC, ERAP2, OLFML3, NMI, GET1, ISG15, VCAN, MAP3K20, GAS2L1, GNB4, KHSRP, DLX4, BICC1, NOMO1, PFKP, SAMHD1, WNT5B, PTGFRN, THY1, RO60, MEDAG, KDM3A, HLA-DRB5, ERLIN1, CA9, LRRN4CL, MYD88, CDR2L, ADAM9, RARRES1, ATP5F1A, COL7A1, CEMIP, MAMDC2, ATG13, GRAMD1A, LRRC15, TAGLN2, ATP5MC1, ZC3H12A, KAZN, CDC42EP1, TMBIM1, BBS9, CDKN3, SIX1, ATP5PD, PEA15, CTDSP1, GDI1, STAT1, PLXNA1, WDR54, ATP6V1A, MED24, MTRES1, DPT, ABCA1, LTBP2, SLC39A13, KREMEN1, CDC25B, OAS2, LRRK1, SP1, SLC67A1, SERPINB8, SPARCL1, RUSC1, AQP1, BMERB1, ANGPTL1, KIAA1217, DLST, MTCL2, PPP1R13L, BCAR1, RAB31, SLC2A1, XPNPEP1, CXCL2, IGSF8, MICAL2, HSPB8, CMKLR1, IFI44L, IRX3, GBP4, ABCC1, BMP1, EPAS1, CRLF1, MDK, CNOT12, HDGF, ERAL1, DRAM1, PLPP3, PTGS2, PLAAT4, SLC2A5, COL14A1, GPR155, ATN1, TREM1, SSH1, AGAP1, IFIT3, NRGN, XG, ARHGAP18, PPP1R18, TPRG1, CCN5, MCC, ATP5F1B, CD99L2, PGM2L1, CPM, IFI27, AHNAK2, MMP2, CREB3L1, NDP, ADAMTS4, RRM1, C11orf68, F3, SNX9, DEDD2, LRRC8C, APOL3, NXPH4, HSPA2, GALNS, C17orf58, SERPINH1, TRIM22, NOTCH3, VANGL1, SIX2, MYLK, PRSS23, FAS, RPS6KA2, PHLDA3, RELA, ESYT1, PTER, FHOD1, AIFM2, TSPAN15, LOXL2, ZNF395, WIPF2, IGF1, PLEKHB2, MYO5A, POSTN, RAI14, NGF, GALK1, PI4K2A, KDM5C, RAB11B, CDH23, CDKN2C, GYS1, B4GALT1, CAPZB, DPP4, SBSPON, ALPK3, DIPK2A, IFI44, SHISA5, ATP5PO, PDLIM1, ILRUN, RAPGEF1, NIBAN1, SNAI1, TACC1, PHF13, WBP1L, COLGALT1, SLC17A9, STK35, ATP5MC2, SF3A2, ATP5PB, IFIH1, GPX1, GANAB, MFN2, CDC14B, CYB561, ATP5MC3, MXRA8, ALDH3B1, NAV2, SASH1, CYGB, TNFAIP2, PDPR, MYO1E, PTGES, EPDR1, CDH11, SELENON, IFI6, ITGA1, KCNN4, PFKM, MSX1, TNIP1, HSPBP1, FTSJ1, CPED1, ZMIZ2, NBL1, IRF7, CD82, SSC5D, OAF, STMN1, CXCL3, TRIM5, AHR, NFKB2, SPON1, DNM2, RPSA2, CCDC3, CHD1L, GFPT2, C1QTNF2, MYO1C, HSD3B7, PHLDB2, MEOX2, CDK19, RAB5B, MRGBP, XPO7, DGKI, CXCL6, TRIM56, APCDD1L, CCN2, TWIST2, SH3KBP1, GSK3A, C1QTNF7, SFRP2, ANTXR2, SERPINE1, SNAPC3, PREX2, PLPPR2, CDH13, POU2F2, TUBG2, CCL4L2, MTA2, HNRNPA1L3, P4HA3, FMNL3, IFI16, TRAK2, ATP5MF, PLIN2, MEGF8, ANO1, AGAP3, DBP, GTPBP2, TRIM25, CORO1C, MAVS, NCSTN, NAT14, APOBEC3C, SH2B3, CS, MMP14, GGT5, BMAL2, RETSAT, FILIP1, NEGR1, CZIB, HYCC1, RBM43, CAPN1, RASA3, VIM, AFAP1, ACTR1B, CAPS, GM2A, ENTREP3, C2CD2, EPSTI1, TCEAL7, SNX33, POFUT4, ZDHHC7, TAP2, SAMD1, SCX, CHSY1, RAB12, TSKU, MMUT, TLCD3A, TBC1D16, FAM180A, ZBTB4, ALDOA, SAMD9L, TWIST1, NUP85, AXL, PFKFB3, CADM1, PML, EMP1, MICOS13, KLF7, PTPN23, H2AC25, IFI27L1, TYK2, FSCN1, PLK2, COL4A1, PTGFR, CYTH3, PRUNE2, GRB10, KIAA0930, SLC48A1, CTSB, PTPN14, ATP5F1E, RRM2B, CMIP, KCNE4, ACTN1, CKB, PATL1, PTGS1, SLFN5, ALCAM, ZNF281, LHFPL2, TBX3, PXDN, SYNGAP1, AARS1, BCL3, PDE1A, DNAL4, ADM, CHST2, NIPSNAP1, RTF2, NFATC4, MAD2L1BP, SFRP1, C1orf216, MATR3, FLOT2, C14orf132, PTGER2, TPP1, ISYNA1, SPATA20, JCAD, CNP, SLC43A3, FMNL2, PALLD, ATP5F1C, SGCA, IPMK, TSC22D3, GNAL, STRN4, GPI, ASAP1, PTGIR, SRF, VSTM4, SYT11, CCNG2, PTPN9, HK2, SLC66A2, SLC9A1, TNFRSF10B, OSBPL5, SREBF2, PDLIM3, PGF, CLIC6, PDGFRB, CHTF8, GBP2, GRINA, CDK16, LPXN, NLGN2, CUL4B, TNFAIP6, B4GAT1, GBP3, DPYSL3, BDKRB1, SIRPA, APOL1, NUP62, STAT2, JARID2, MGLL, ZEB2, ECM1, SLC25A23, MXRA5, CRIP2, SLC6A6, DENND10, PIP5K1C, MAPKAPK3, TOM1, DTX3L, FAM13C, TMEM184B, EEIG2, CRISPLD2, FILIP1L, PLSCR1, SCAMP3, IL4R, SEMA4B, PTPRF, PSEN1, PARP14, LRP5, PRKACA, SAMD9, ID3, GBP1, RINL, TNFAIP1, EHD4, TMEM127, GGH, KLF9, IFIT5, OAS3, NDRG1, KIF1C, IL6, CHST14, BTBD2, STMN3, SMIM10, MSC, MEGF9, STAT5A, APEH, ATP5IF1, AMMECR1L, SYDE1, GSDME, IGFBP4, H1-0, ATP5MG, PPP1R9B, LNX1, CPT1A, ZBTB7C, SKAP2, VEGFB, TPPP3, DKK3, SMIM3, PARP9, ATP2A2, TLE5, GNG11, LHFPL6, ROBO3, S1PR3, ZC2HC1A, IFIT1, PRXL2C, PEAK1, SEMA4C, PLP2, SLC50A1, DUSP6, TNS1, CCN4, ATP5MJ, LAMB1, COA8, PANX1, ZBED1, ABL1, ARHGEF2, PLAU, NR2F2, SLC44A1, ZNF609, PARVB, SMIM30, APOL2, ANTXR1, BMP4, TGFBI, G6PC3, LY96, SLC16A3, MAP7D1, CRAT, MRGPRF, C1QTNF1, CCND1, TCF3, IGFBP7, CHST15, MX1, PARP16, SPRY4, ASPN, RBIS, A4GALT, SH3PXD2B, ELMO2, VWA5A, PCDH18, COL8A1, CLIC2, HELZ2, OAS1, PTX3, TBC1D10B

Column: 42003_2025_8586_MOESM2_ESM.xlsx-Supplementary_Data_4-Unnamed_24
Genes (1330): UNC119, TAGAP, CDC34, TRIM33, SRRT, CMTM7, PIM2, EEIG1, BCL2A1, CDK17, ABHD17A, TBCD, TMEM71, DOCK8, OXSR1, IRF7, SRSF2, MRPS7, PLAAT3, PLEKHF2, ATP5MJ, CST7, ADAM8, SNRK, RANGAP1, GNA15, CD3G, ZBTB24, PCNT, CD28, PGAP1, LPXN, PRPS1, CRLF3, TANK, SLAMF1, SH2B3, ISG20, CCSER2, TUT4, TMEM120B, CEBPZ, TNFRSF1B, BORCS5, PCSK7, PRKCD, FHIP2A, GIMAP1, ITPKB, CASP1, MOB1A, GBP5, CXCR4, RAPGEF6, NOC4L, KLRF1, TRABD, EED, SLBP, A1BG, RAB8A, PRMT9, EVI2B, RASAL3, HNRNPF, MGAT4A, RPS29, G6PD, SNRPB, FBXL20, GGA2, BATF, MTMR14, HSH2D, RORA, OFD1, UBC, ASXL2, SF1, NAA50, PLEKHF1, TNFRSF25, PPP2R5C, SIGIRR, GDF11, NOTCH1, H1-3, SIK3, KMT2E, TAP2, STARD7, RCE1, DDX24, CSNK1G2, PHTF1, H2AX, CCDC88B, GSTK1, JMY, OCIAD2, RELB, TMSB4X, HLA-DQA1, KDM5A, SLC25A5, WDR18, SYAP1, MACO1, EMD, PRR14, FAM193A, SMAP2, H4C3, POLR3E, MAP7D1, SASH3, SSH2, ACD, DNM2, ATP11B, EBP, DHX9, LRCH4, PDE4B, STX5, MOAP1, RPLP2, S1PR5, HOXB2, XCL2, PRXL2C, CNBD2, HLA-DRA, RPS2, ANKRD11, EFHD2, IP6K1, SERPINB9, FKBP4, CXCR6, MAF1, IDS, ARID2, ABI3, ISG20L2, OTULINL, ATXN1L, CDKN1B, PIK3R1, LPCAT3, RPL23A, TSPAN14, ZCCHC2, RESF1, TCIRG1, ZFAND2A, H2AZ2, H2AC25, IL32, KLRG1, ISG15, COX19, AKAP8L, BMAL1, TOP1, TNIP2, STK10, RAB27A, ATP5F1E, CD74, PSMB9, TCF7, ABCF2, CHORDC1, CNOT6L, EPSTI1, DNAJC2, NUP98, EEIG2, ERBIN, ZNF281, HOMER1, GPR183, FMNL1, TAMALIN, RIPOR2, RPS10, ELOVL5, HERC1, CHST12, TPST2, DENND4A, ARID1B, GABARAPL1, NIPA2, DUSP10, NEU1, STAT5B, NOC2L, RFTN1, CRBN, CRTAM, MATK, CMC1, PIK3CD, MRPL10, NFKB1, SETD1B, STXBP2, SYTL1, BAK1, ZC3HAV1, MYO1F, ARID5A, CNOT2, STARD3NL, IDI1, PSME1, RAB5IF, STAT4, BICDL1, LAX1, IL21R, CD53, FRAT2, KMT2B, SYNRG, TSPYL2, ELF1, AP3M2, PWWP2B, RGS19, REL, YPEL3, RNF113A, SGF29, BLOC1S4, RNPEPL1, ZC3H18, PIP4K2A, BTG1, RNF166, CDC42SE1, BCL2L11, FERMT3, SRSF5, GPR18, HMCES, PPP4R3A, AGO2, NCAPH2, KLF16, TMEM273, TSC22D4, BCL2, HSPH1, ANKRD44, COQ10A, PCIF1, SUN2, YTHDF2, RPL28, GPR65, UBE2G1, GDE1, HPSE, ARRB2, MCOLN2, AUTS2, GNG2, VCPKMT, HDAC1, CFL1, DDHD1, CCDC57, RCC2, USP15, PRDM2, EID3, PILRB, UBE2D2, TENT4A, FBRS, AGPAT3, UBE2O, MOB4, GPBP1, PAIP2, STK17A, ARHGAP15, MGAT2, GALM, MAP2K7, MRM3, CDK6, RPS27, WAS, ARL4C, EVL, UBE2L6, SP140, DIP2A, KCNK6, UCP2, ZNF217, LAT, KAT6A, NIBAN1, CCND3, GCHFR, B3GNT2, ABRACL, RMND5A, GON4L, DUSP5, CMTM6, KDM6B, OASL, RPL27, DNAJA4, ITGAL, GALNT11, DUSP4, ARHGAP9, LYAR, CHD1, ZNF672, GNPTAB, ALG13, HECA, PRKX, CCL5, FOSL2, CCL3L3, RGS2, SPN, KIF20B, MT-ND6, PPP1R9B, ACSL1, DUSP2, ARL6IP1, TMEM64, NT5C3A, ILRUN, THEMIS2, ZNF92, IL4R, PAXX, FAM133B, RBM48, PLK3, HLA-DRB1, CD226, CREM, BRD1, RNF149, GIMAP4, NAA16, TBC1D10C, NOL4L, SAMD9, GZMH, ASF1A, HIP1R, MIDEAS, SP140L, KANSL1, RHOF, PLEKHO1, HAUS3, TPP2, IRF8, ZAP70, ARF6, PPP1R18, GPR132, GCC2, GNA13, PITPNC1, RUNX3, CD58, RNF139, GPSM3, PBX4, HLA-DQA2, GLA, ZBTB43, CRYBG1, SDHA, CARD8, ID2, BCR, TYROBP, TBX21, MALT1, NKG7, MAP3K1, PRKAR2A, ARPC2, OTUD5, CCR7, RPL27A, MT-ND3, ITSN2, PTBP1, DHX36, JARID2, UHRF2, TSHZ1, MYO9B, TRAF1, CSKMT, MRPS30, TNFAIP8, TSC22D3, GRB2, RGS1, IL27RA, KLHL18, GRAP2, AQP3, PHF20, ANKRD13D, PDE7A, UBE2D3, PRKCB, TIGIT, ANKRD12, CD69, PTTG1, ATP5F1A, ARHGAP4, MAD1L1, GSPT1, ATP5F1D, IL12RB1, CCND2, LCP2, JMJD6, CNTRL, LYN, ATOSA, HOPX, PAFAH1B1, TENT2, JPT1, CD84, DIPK2A, SLA2, SRSF3, ATP5MG, HLA-DMA, ZNF101, TAP1, CEMIP2, FNBP1, ATP6V0D1, RAP1B, SRGN, LLGL2, TNIK, GZMK, MT-CYB, RBM23, FAM117A, MLLT3, PLEKHG2, MVD, SBNO1, SLC7A5, TNF, ZEB2, HNRNPUL1, F2R, SFPQ, SETD2, TMUB1, NASP, CYBA, RPL37, LRBA, LIMD2, WBP11, ARAP2, RPS15A, THAP2, SUPV3L1, ERO1B, IRAG2, RHOH, GATA3, APOBEC3C, FAM222A, PDE4A, EMB, NFKB2, LEPROTL1, RIC8A, SC5D, RPS3, ITGA4, CHFR, CXCR3, CTSW, ZZEF1, RNASET2, ZFP36, LITAF, GIMAP7, SLC30A1, RAMAC, LMBR1L, DOT1L, EGLN2, CASP8, CACYBP, AKAP13, SHFL, DNAJC9, RABGAP1L, DGAT1, ARHGAP30, CTU2, BCOR, REPIN1, CREBZF, SARAF, IKZF3, IDH2, MMP9, RNF138, STX11, PDCL3, HSPE1, ATP2A3, POR, EHD4, FCGR3A, PIK3R5, MEF2D, RASSF2, FDX1, HERPUD2, MIA2, NSD3, RPS6KB2, FAS, PAN3, TRAPPC2, BRMS1L, C6orf47, CHST7, JCHAIN, TRIM11, CYFIP2, TTF1, CMIP, RALY, CD8B, CYB5R4, ARL4A, CCL3, ATP5IF1, TUT7, TNFRSF18, PLEKHB2, AKIRIN1, OGFR, PKN1, ATP5MC3, ARHGAP26, SH2D1A, CD7, TENT5A, JADE2, FRMD8, S1PR1, ATP5ME, ATG4D, LPIN1, ENC1, ARFGAP2, KLRB1, THAP11, CDK11A, LPAR2, TTC39C, KLF13, KANSL2, SLFN12L, MX2, SELPLG, RILPL2, EXOSC6, EIF3F, SKI, USF2, KCTD20, HLA-DPA1, SLC12A7, CTPS1, IKZF1, NOP56, FKBP11, INPP4A, PIM1, PLEK, MSL2, ZFYVE28, CBLB, MXD4, SYTL3, TCOF1, RPL38, ERAP2, PARP8, DDX27, MADD, TMEM259, PDCD1, POLR2J3, IPCEF1, SOCS1, SAMSN1, CD3D, FBXW7, ANXA2R, STIM2, ABCB1, GTF3C1, TRIM26, SLC25A26, UBB, FKBP5, ZNF655, SMCHD1, LCOR, IL16, CTDP1, NOP58, CELF2, NFATC3, GNLY, ACTN4, DNAJB6, PIK3AP1, LCP1, GK5, UBN1, ZNF830, H3-3A, RNF44, PLAC8, D2HGDH, MT-CO3, DIAPH1, CYCS, VTI1A, SBF1, MOB3A, PIK3IP1, RALGDS, SPOCK2, SMIM13, ZHX2, EDEM1, ZNRF2, HSPA6, PPM1B, DBF4, MYO1G, RAP2B, GGA1, CERT1, ATP5MC2, CKAP2, SLC38A1, CCZ1, TNFRSF14, WHRN, HSPA8, PLAAT4, GFOD1, RASSF5, ATP5PB, RIN3, TSTD1, RASA3, SYTL2, CHMP1B, HLA-B, PPP1R2, ODR4, ABT1, HSPA1B, VPS37B, ZNF831, SKAP1, SMC4, RAB8B, N4BP2L1, SLA, ELL, WDR74, CAMK4, GZMA, VAMP8, HMOX2, RBM39, ITGB2, SLC10A3, CERK, POLR1E, SAMD3, SLC66A2, CLIC3, GPCPD1, BACH2, TNFSF9, RPS16, NBPF19, RO60, CDC42SE2, NFKBIB, UBE2F, ARRDC2, SLC6A6, SIRT2, RBM33, RUBCN, NHERF1, CORO1A, CENPF, PAG1, TP53BP2, KIF2A, FAM13B, ARHGEF3, TSEN54, TMC8, ZSWIM6, NCS1, DNTTIP2, ZZZ3, PTPN22, MAZ, STAT5A, PTMA, PTP4A1, DDX6, HLA-DPB1, LASP1, HLA-F, NUP42, AKNA, MARK2, EOMES, UBE2N, ALDOA, PLIN2, XCL1, PSMB8, ARID3A, METTL17, LYST, NARF, HSPD1, PTPRJ, ARHGDIB, MBP, AKAP17A, WDR55, SEMA4D, TRAF4, CNOT1, ARIH2, MIB2, TMSB10, ITGB7, TBC1D2B, SPTAN1, GTPBP1, CAPZA1, SAFB2, GPX1, SURF2, SIPA1, CD96, PGAP6, HYCC2, IFNG, ST8SIA4, PPHLN1, PPP1R16B, CD247, RNF168, ZBTB2, EXOG, RAB9A, SYNGR1, ZFP36L2, MED26, ATP5PF, CSRNP1, STK4, CFAP298, SIRT7, NAPA, ZNF431, HCLS1, FOXK2, KTI12, ATP5F1C, ATP1B3, ATXN7, FCER1G, BID, IQGAP2, CDS2, DYRK2, IL2RB, HLA-C, POM121, ITK, PSME4, ZNF331, TUBA4A, TMEM238, GCLC, CD3E, C3orf38, SATB1, ATG9A, RNF4, SLC25A19, KDM2B, PHACTR1, YWHAZ, BANP, SP100, CCDC93, TMEM123, SPATA13, TRAPPC10, RPL13A, CHST11, HIC1, PAF1, BIN2, FYN, CMC2, MED17, ACP5, ARID4A, NR3C1, LRIG1, STK17B, AAK1, RNF19A, BCL7B, EHD1, SPSB3, HES4, TADA2B, SLC25A4, XAB2, F8A1, NCKAP1L, ATXN2L, ADCY7, UBR4, ATP5PD, GPN1, AXIN1, TAPT1, ANXA11, FGFR1OP2, RANBP2, RBM15, ARHGEF1, HLA-DQB1, SIRAL2, NOM1, POLG, FASLG, C21orf91, CLEC2B, RAB11FIP1, CYLD, CD79A, PSPC1, TESC, NCBP2AS2, SS18L2, SRSF7, BAZ1A, JAML, DDIT4, PBXIP1, CYTIP, UBE2A, PDE4D, FAM53B, SPON2, ZFAND2B, OTULIN, IL2RG, CARD11, PTK2B, G3BP2, TGFB1, CD8A, OGT, CDK11B, P2RY10, ATF6B, CD48, IRF4, AREG, NSMF, DEDD2, DCK, MAP1S, ANKRD49, HLA-E, TMEM170A, RPL21, HAVCR2, RPSA, BAZ2A, SYNGR2, KLRC2, IRF1, MRPL1, SLC15A4, EML4, MTF2, ZNF350, B2M, PREX1, METRNL, FBXO34, DOCK10, TNFRSF4, FZR1, RIT1, GAK, SEL1L3, PRR5L, SLC7A6, KRAS, USP42, RNF115, CCDC12, HSPA14, NPIPB5, DUS1L, MLLT6, ISY1, LMNB1, ZNF394, CD300A, LPCAT1, MAP2K1, PHKG2, UBALD2, RASGRP1, TRIM22, NDE1, RNF126, CD83, VAV1, HCST, ETV3, YWHAB, STMN1, BUB3, CMSS1, RHBDF2, ECPAS, CYBC1, EPB41, ST3GAL5, EZH2, MT-ND1, CD52, ORAI1, MFHAS1, VAV3, OGA, ARHGAP25, CHKA, ARHGEF7, EIF1AD, SVIP, KDM6A, ODC1, NIPAL3, METTL9, PPP3CC, GPRIN3, TACC3, SLC35E1, LTB, GBP4, MFSD12, LYSMD2, TMPO, SYNE2, PTPN7, TRAF3, ICOS, FGD3, PHF12, HLA-DMB, PSTPIP1, BIRC3, PTPN1, MFNG, GCLM, NOP2, CHERP, TIGAR, NCF1, CRTC2, ATP8A1, USP7, DDX39A, MT-CO1, GZMM, KMT2D, PRPF38B, FAM78A, RNF213, KCNAB2, CDK5RAP1, C9orf78, TENT5C, BCL11B, CD5, JAK1, DUSP16, MAX, RHOG, DGKZ, CARD16, DR1, APBB1IP, INPP5D, BCAS2, NFATC2IP, PRR7, FBXO33, TRAF5, CORO7, SH3KBP1, ZNF224, RELT, DEF6, CDCA4, PLEKHM1, TRIM39, PPIF, CHD3, TRAT1, PIK3CG, DAZAP2, S1PR4, TESK1, IL10RA, FAM107B, GLIPR1, PRKCH, LFNG, KLHDC4, ATP5MF, GYG1, CCL4, YAF2, GIT1, NR4A3, INPP5K, PPP1CA, PARD6G, TRIM28, PARVG, CCNH, CD4, TOR1A, HLA-A, MAPRE1, CYTH4, TC2N, MAPK1, RFX1, PQBP1, RAP2C, MAPKAPK2, HELZ, MAP3K11, ZNF800, TIMM29, LUZP1, CTSC, IRAK1, RABIF, PHF1, PRELID3B, AKAP8, POLB, DOCK2, ADGRE5, MKNK2, BRD9, ADA2, C12orf75, PYHIN1, DDX19B, HES6, KIF21A, RPS19, TNFAIP3, ATF7IP, ZNF430, KPNA2, CASP4, CD6, DOK2, MAGOH, TINF2, ATP5F1B, PRDM1, PRF1, TES, GATAD2A, PMF1, HMGB2, MTFP1, NCR3, TFIP11, TRMO, TNFRSF9, SORL1, ZNF335, CHD2, RABEP2, RBM38, MYH9, IL1B, MTERF4, GSE1, PITPNM1, CSK, JOSD1, NSMCE3, MT-ATP6, NUP160, MECP2, CD37, CCDC69, HDGF, DUSP8, MAML1, FCMR, MOB2, ASB6, TNFSF14, HIGD2A, NFKBID, CCNK, ASMTL, AOAH, CFLAR, JUND, GPR171, LAPTM5, ATP5MK, ODF2L, CREBBP, RASA2, APMAP, MKRN1, LAT2, ZNF26, PTPN2, PABPC1, TXLNG, HSP90AA1, TLE5, ETS1, NLRC5, SH2D1B, LBR, CNN2, IFI16, FBRSL1, PMAIP1, ISCA1, CPT1A, MCL1, SNN, FASTKD5, CCDC88C, SH2D2A, SIT1, BTN3A2, ALOX5AP, NUP210, TENT4B, OXCT1, MTREX, RCAN3, SCAF11, P2RY8, FLNA, DNMT1, SLFN13, ZDHHC18, ICAM3, CXorf38, COTL1, ATG2A, SIAH2, YDJC, RASGRP2, ENSA, CHD4, RASSF3, APOBEC3G, PCNX1, GZMB, PLEKHA2, ABCG1, STIM1, EVI2A, RAC2, GRK2, SUPT5H, PTPRC, NCOR2, VASP, MT-CO2, GLCCI1, GYPC, VPS26C, ADA, ABHD17B, RTF2, OSTF1, MAP2K3, USP36, PPP2R2D, ATP5PO, DHCR7, RBM14, MCM6, APOL6, STK38, ATP5MC1, RNF125, ARHGAP45, ADGRG1, EZR, TBCC, FGL2, TMC6, ABHD3, RCOR1, RALGAPA1, GRK6, MED15, PPP6R1, CLEC2D, PTGER4, GABPB1, SLFN5, RARA, CALM1, LCK, GMFG, FYB1, TWF2, ZNF675, PTPN4, ZBTB1, FAM177A1, TGIF2, TRMT10C, CLP1, CBL, GRAMD1A, CD2, IFITM1, USP3, CYTH1, PDCD4, PPP1CB, ARHGDIA, RAPGEF1, MARCKSL1, ZPR1, NOP53, ACAP1, CHRAC1, DNAJB1, SLC2A3, TLE3, UBALD1, BCL9L, GRAMD1B, SINHCAF, WIPF1, ZNF195, IL7R, PDE3B, KLRD1, ARID4B, CHD7, ZNF276, YPEL5, CYRIB, CSNK1D, SMAD7, REXO1, NECAP1, N4BP1, SUB1, NBEAL2, SPRTN

Column: 42003_2025_8586_MOESM2_ESM.xlsx-Supplementary_Data_4-Unnamed_28
Genes (1116): PRSS23, ALDH1A1, NOVA1, ARHGAP6, TCIRG1, TWF2, TSHZ2, ZCCHC24, ARL5A, RAMP2, SEMA6D, GAS2L1, LDB2, SEPTIN6, TYMP, SPTBN1, AGTR1, CSN1S1, ACER3, CARD8, APBB1IP, FOSB, C10orf105, RAB4B, CMKLR2, PLXND1, TM9SF1, CNDP2, FBLN1, PPM1L, SLC27A3, ACADS, ANXA4, MAPK10, MARCKS, GABRA4, STEAP4, OTULINL, TGFBR3, ANPEP, ADIRF, ALDH9A1, ISYNA1, MEST, ACACB, DOK2, SLC7A7, VMA22, ICAM2, ABCA8, SH3PXD2A, HLA-DQA1, SEMA3C, CHKB, ZDHHC1, TSKU, CADM3, RBM47, TPCN1, PCDH18, TUBB, COL18A1, TCN2, SFRP1, STX4, KLF11, EGR2, CASP4, TSPAN15, HMCN1, PPP1R12B, PACS2, TLE5, PPARG, PLSCR3, FGD4, CCL14, MEOX2, FOLR2, ARL4A, PLD3, DPP4, SFXN3, PLEKHA2, THBS3, COTL1, CYB5A, UNC93B1, IGFBP4, EVI2B, LIMA1, CCN5, EFNB1, FCER1G, MYO1C, TRPV2, LMOD1, ABL2, LIMD1, CD34, PI16, LRRC32, RTN2, TPST2, SRGAP2B, NIBAN1, WNT11, AGPS, CYTH1, ECE1, CSK, CRABP2, GPR153, TRAF5, LIMS2, ADGRA2, HSPB2, MPPE1, TTYH3, MSR1, CYBB, MARCO, SERPING1, SMARCD2, AIF1, SPARCL1, EIF4EBP3, AP2A2, TMEM196, ALDH3B1, ILRUN, TNFSF12, C1R, AASS, MT-ND3, LAMA2, AMACR, CXCL2, MIDEAS, TAGLN, CFD, TXNIP, CNTNAP3B, MS4A4A, AMDHD2, TMEM176B, AKAP1, LTC4S, CD84, CSF1R, PDGFRB, TMEM80, TP53I3, NPEPL1, ADAM17, PPL, ARHGAP24, TMEM185B, IGFBP6, SPI1, CD40, UBA7, NCEH1, ZDHHC24, FAM180B, CD53, FHL1, SNTA1, ZNF618, ALDH2, COMMD7, ST6GALNAC6, MTG1, SLIT3, SPATA20, MAPK3, TLN2, MTRES1, MTMR14, SGCE, AP2A1, TIMP3, CCL4, KLF4, AR, CRYL1, UCHL1, ZNF426, MT-ND4, OTUD1, SEPTIN11, MAN2C1, ADAP2, PCSK5, NAGA, PAMR1, FLNA, BTC, PSMB9, RHOB, SEPTIN10, CHST2, VAT1, PHLDB2, TPPP3, VWA5A, CCL2, ADAM9, AQP1, GRN, PRDM6, MAPKAPK3, FSTL1, RUNX1T1, PPP1CA, NDRG3, VEGFC, PDE1A, KLF6, ZFHX4, NCF1, SFRP2, FAM20A, ACKR1, SIX3, TMEM135, ABHD5, LY6E, C1QA, CD163, UNC45A, C3AR1, FOXN3, ANKRD44, EFNA5, NR4A1, HEXB, LAMC1, TYROBP, GSDMD, ARHGEF10, ARHGAP12, SYNE3, QDPR, C17orf58, S100A9, KHDRBS3, ABHD14B, SLC12A9, UROD, THY1, COL4A1, BCKDHA, IL4R, PROS1, FERMT3, TRIM8, STOM, KLF7, ANTXR2, RILP, UBE2V1, SMARCE1, COL22A1, ADGRL4, HSD3B7, ITPRID2, C6orf132, ADGRE5, ZEB2, CALHM2, CTSO, NUMBL, BASP1, C3, CAMKK2, ALDH1A3, ORAI3, SMYD4, GPR137B, RAPGEF1, PRICKLE1, LILRB5, MT-ND5, CZIB, LOXL1, TNFAIP3, DLX4, TTC28, RNPEP, LDAF1, TNS2, UROS, HEG1, GABARAP, MFAP4, KCTD12, WASHC2C, TBC1D16, ARHGAP18, CASP1, MNT, SOCS3, BOLA2, MITF, MT-ND1, PTGDS, ACP2, CRIP1, GLB1, MAP3K20, LXN, MCTP1, BMP4, SRGAP2C, ZGPAT, ANK2, RNPEPL1, CTSB, FMNL1, PLCB1, RBIS, CLN8, FLRT2, ECM1, STX11, PDK4, DCTN2, GLMP, NTAN1, PLTP, NFKBID, COL14A1, LY96, ODF2L, TRAK1, FABP5, OLFML2B, MYC, LMNA, CAPNS1, PCSK6, NR1H3, HLA-DPB1, PARVB, PDP1, IFI44L, CLCN7, LAMB1, LMCD1, POLR2J3, LRRC2, RBMS3, TRIM22, CCDC146, PTGFR, AKAP12, MRC1, PRXL2A, F3, SLIT2, HMGN4, PLAAT3, ZNF703, SLC25A43, LST1, CDC42EP4, C1orf54, FILIP1L, SIRAL2, MAOA, LRRN4CL, MYL9, MKNK1, NAPRT, HSD17B11, GASK1B, SGSM2, VASP, HTRA1, EEF1G, ADAMTS7, RHBDF1, BAZ2B, GNAQ, ARSA, GCHFR, LPAR6, GNB2, RAMP3, EFNB2, FYB1, STRADA, C1QC, ITGA6, SCPEP1, NADK, KAZALD1, ILK, VPS16, MAP3K1, FBP1, SYNGR2, SRPX, TFPI, PLEKHO2, S100A8, PLCE1, RASGEF1B, ZNF385B, LFNG, MICAL1, CES1, TMEM176A, ZMAT3, NFIB, TRAPPC5, NID1, NUP42, BACE2, EXT1, PIR, SFRP4, TXNRD2, FBLN2, SH2B3, NRBP2, HSPB1, ANTKMT, HSPA1A, ZDHHC7, CD37, RIPOR1, PSAP, MAP1S, EBF1, TMEM100, MINDY2, CAT, CAPN1, ATP6V0C, S100A4, SNX2, XAB2, HLA-DMA, ESAM, SDK1, FAM111A, MTHFR, NNT, ITGAM, RNASEK, MS4A7, SYTL2, ARRB1, DNAAF9, IFI16, FCGR2B, TINAGL1, RARRES1, LGALS9, TNFSF13, UBXN11, MT-CO3, VAMP8, EEF2K, YPEL2, SEPTIN7, NOX4, UBE2L6, TRIO, SPATC1L, ABCA6, APOBEC3C, FKBP8, PPM1F, ABCA1, TMSB4X, ITGBL1, ARL2, NFIA, HLA-DPA1, PODN, ZBTB8A, IL33, SLC2A3, IDUA, GNG11, FGL2, SSC5D, NCKAP1L, MTSS1, PLEKHH3, EPB41L3, MFAP5, EFHC1, ADSL, DAB2, BTN3A2, CD81, COQ8A, SCP2, NPR1, MVP, ADD3, PARP10, FZD4, USP5, ATP11A, BIN1, ZFP36L1, VWF, PAGR1, BCAM, VSIG4, GBA1, LASP1, LPCAT2, EBF2, NCKAP5L, SGSM3, S1PR3, IFI27, POLD4, IFI30, ST3GAL5, ATP6V0D1, AK1, OLFML3, PLK3, HSPB6, SLCO2B1, LAPTM5, TUG1, MYLK, STARD9, NTN4, DENND10, TAX1BP3, ARHGEF3, TBC1D2B, TAPBPL, LGI4, CTSA, SELENON, GIMAP4, SEPTIN1, RFTN1, SNX10, SARNP, FGF10, BST2, HDAC7, MAP3K11, PECAM1, ANXA6, KLF2, CLEC14A, CABIN1, TRIM2, MAN2B1, DAPK1, CD93, HLA-DRB5, ENG, LYST, APOL1, ARRDC1, BSCL2, MT-CO2, NTRK2, DLX3, CD74, ZBTB47, RAB32, ARHGAP28, BHMT2, PCOLCE, GSTK1, TRIM56, CCDC112, XG, ASAP3, WTIP, HBEGF, GPR183, JAM2, MS4A6A, PXN, GSN, MT-ATP6, MAP1B, PPP1CC, DOCK9, TNS1, CDH23, CEP68, ARHGEF10L, TNF, CMBL, COLEC12, TPP1, SMG9, CERCAM, CHRDL1, MGST2, STING1, CMTM3, SLC25A44, PLXNA2, FHIP1B, SH3BGRL, LIPA, LENG8, C1QB, HAS1, CAMK1, SLC71A1, VIT, ADA2, DCLK1, UCP2, EBF3, AXL, USF2, ITIH4, SMAD1, IL11RA, TASOR, ABCG1, MFSD12, PWWP3A, ERAP2, ABLIM1, HAS2, SCARA5, ACAP3, HLA-DRB1, CTSH, MAP3K6, SVBP, EPB41L1, SV2B, CD68, HLA-B, KYNU, ZBTB7C, PDGFD, PLXDC1, C1orf162, GIT2, THBS4, MYOC, CAP1, ARPC1B, HYAL2, ZFP36L2, SLC35F6, CYB5D1, MIF4GD, FYN, RO60, MTCL2, DUSP1, PIK3IP1, PLXNC1, BRAT1, MMP2, EMP1, MIDN, SULT1A1, FES, MED25, CLIC2, RAP1B, PRG4, CARM1, CYBA, ZNF410, HSPG2, TNFRSF14, CD248, DCUN1D3, TSPAN7, SVEP1, MRPL38, SEMA3B, C5AR1, OSR2, AHNAK2, ADCY3, SNED1, PLEC, HNMT, VPS51, CSRP2, FUCA1, IL10RA, GPNMB, TMEM175, EMILIN2, TTLL3, TXNDC5, EGFR, SNX21, TBCD, CYP1B1, NR2F2, CASP7, PSMB8, DBN1, CORO1A, EFEMP1, TACC1, CORO1B, LGMN, ARAP1, ROBO3, SELENOP, SGCA, ACOT7, TBC1D10A, RGL2, ARRB2, EVL, ARHGAP20, CCL4L2, IL32, RESF1, ZIC1, BMP2K, CXCL16, CNOT12, ACTA2, PTHLH, GAMT, FCGR3A, COA8, RELL1, SYNE2, CYRIA, DLC1, SYNPO2, ACTB, TSC2, ANXA2, FKBP1A, TRIM38, PEPD, CRIP2, CALD1, RAB3IL1, KIAA1671, MSX1, ADAM15, AOX1, TRIP10, ENPP2, PTPRG, ALOX5AP, HTRA4, SSBP4, FGD5, DDAH2, SEMA4A, PHKB, ELMO1, TFEB, CPE, SPRY1, IL17RA, FABP4, CLN3, EHBP1L1, SNCG, HLA-DMB, MT-CO1, VEGFB, TP53I11, TSPAN4, CPM, TIAM1, CDC42EP2, ZBTB16, TNXB, EMCN, APP, SLC66A2, PTGIS, HIC1, CTSZ, BABAM2, DAAM1, PDLIM1, KANK2, SLC43A2, MINK1, THBD, DDX60, ACVRL1, RUFY3, SPON2, SNX15, CST3, FLNB, MYADM, NRP1, MMP28, CAVIN2, IRF1, CXCL12, PLBD1, CLEC3B, TAP1, CMTM6, CCN3, SREBF1, B2M, NEGR1, CRTAC1, INAFM1, RGMA, SERPINF1, CLIP4, VCAN, CALCRL, PRCP, MT-CYB, ZDHHC12, GLIPR2, SLC8B1, ACKR3, LGALS3BP, DIPK2A, FAH, MTUS2, ANXA11, IFI44, IL10RB, LGALS1, IMPA2, ENTPD1, ASAH1, MYO5A, AKR1C3, EGLN2, CREB5, LMF2, NBL1, RNF135, CD14, EGFL7, ACP5, MAP1A, HGSNAT, STAB1, XAF1, CYB561, GSE1, GIMAP1, SH3GLB2, IRF9, SLC2A12, PTPN6, LAMA4, P2RX4, FCGRT, APOE, APOL6, IL1B, TMEM35B, MMUT, PPM1M, RALGDS, SEMA5A, CELF2, PHLDB1, ITGB8, ANGPTL1, PLAAT4, DDX39B, HLA-DRA, CSRNP1, CXCL14, DNASE1L3, ABHD16A, CLEC2B, LMF1, ATF3, SLC48A1, SHKBP1, GMFG, SPNS1, BACC1, PLSCR4, SEPTIN2, DOCK11, FILIP1, NDUFA13, C1QTNF3, CYGB, VSIR, FPR3, H6PD, H2AC25, MMP19, MCAM, SLC15A3, TNFSF13B, C2, PLA2G15, DBNDD2, DNM1, CFI, MAMDC2, ADISSP, SELENBP1, KIAA0930, LEPR, RNASE4, B4GAT1, LAMB2, NCBP2AS2, WBP1, EPDR1, C1S, AARSD1, TUBB3, PTGER4, ARHGEF6, PSME1, GCA, EIF4A1, CTSS, OLR1, DUSP23, HTRA3, PLAT, SLC25A25, CARD16, ANKHD1, ITGB2, ZFP36, TCF7L1, BNC2, CUEDC1, PIGT, PLPP3, CCL3L1, EHD4, HEXA, F10, SEPTIN9, FAM174C, BMERB1, FBN1, GPS1, BCR, ESYT1, EFHD2, CMTR2, RPS6KA5, MPP1, JUN, UST, TMEM140, FCGR2A, CENPT, GM2A, RBPJ, TMEM259, TBL3, ADGRD1, RNASE1, FLNC, SH3BP5, COL4A2, CPVL, CD4, SNTB2, ZNF358, TRHDE, PSMB10, GRK2, LRP5, EVA1C, DDX19B, ALDH16A1, MGST1, LHFPL6, SELP, ADCY7, FAM13C, COMMD9, TMSB10, TRMT1, PLPP1, PKN1, CD83, ICA1, VGLL3, FBLN5, KIAA0408, PAPLN, GGT5, FOS, BMP5, AHR, ARID5A, LYZ, STMN3, CIAO2A, SHFL, CFAP410, IFFO1, MDK, CCL3, F5, TUBA1A, PALM, AP1B1, TNFSF10, TRIOBP, HLA-E, FDX2, LTBP4, IGF1, MCOLN1, DGLUCY, GLT8D1, UBE2E2, GIMAP7, SEPTIN8, NID2, PCSK7, CCDC69, PLEKHG2, ADAMTSL4, NEDD9, IGFBP5, TLR4, PLEK, DNAJC4, PDGFRL, RPS6KA2, RHOT2, MICOS10, PALM2AKAP2, TRIM69, CXCL3, NCSTN, TNFSF9, ECSCR, SCO2, APOC1, UPK3BL1, PKDCC, SLC2A4RG, PPP1R9B, ANKFY1, FLI1, MICOS13, FRMD4A, CERT1, TTC7A, DENND2B, EGR3, HCLS1, RNH1, TMEM119, MT-ND2, GET3, CPED1, MAN1C1, CAVIN1, RBM4, PSMA6, BLOC1S1, LMO2, ADH1C, STXBP6, EPHX1, GLUL, SORBS2, OLFML2A, ANKRD13D, GLUD1, MRTFB, IFIT1, OAS1, LRRC17, TIMD4, PPP1R12C, MOB3A, APOLD1, CNN2, TSPAN12, PRXL2C, IRX3, SAMHD1, TSPAN14, CERS4, OLFML1, DOCK4, NTM, GAA, RALY, TAMALIN, ELN, SLC66A3, PPP1R15A, ENPP4, CLIC5, DNASE1L1, APLP2, HLA-DQB1
